Paper: PMC12023683
Gene lists read by software from the paper's tables and supplementary files (Rummagene). Names were converted to human gene symbols, whatever the organism studied; row order is not kept.

Column: 12964_2025_2147_MOESM1_ESM.pdf-25-EEF1A1
Genes (7): RPL26, RPS15, RPL9, RPS24, RPS8, RPL12, RPL36A

Column: 12964_2025_2147_MOESM1_ESM.pdf-25-EEF1B2
Genes (7): RPS25, RPL13A, RPLP0, RPL36AL, RPL27A, RPS15A, RPS9

Column: 12964_2025_2147_MOESM1_ESM.pdf-25-EIF4A2
Genes (7): RPS27, RPL15, RPL37A, RPL3, RPSA, RPLP1, RPS16

Column: 12964_2025_2147_MOESM1_ESM.pdf-25-GAS5
Genes (6): RPL38, RPS27A, RPS17, RPL18, RPL31, RPS10

Column: 12964_2025_2147_MOESM1_ESM.pdf-25-HDDC2
Genes (6): RPS3, RPL19, RPL39, RPS18, RPL32, RPS11

Column: 12964_2025_2147_MOESM1_ESM.pdf-25-RACK1
Genes (6): RPS19, RPL41, RPL22, RPS12, RPL34, RPS5

Column: 12964_2025_2147_MOESM1_ESM.pdf-25-RPL10
Genes (7): RPL22L1, RPS6, RPS21, RPL35A, RPL5, RPS13, TPT1

Column: 12964_2025_2147_MOESM1_ESM.pdf-25-RPL11
Genes (6): RPS23, RPL24, RPL7A, RPS7, RPL36, RPS14
